Source: Rummagene, which extracts columns of genes from supplementary tables. Genes are given as human symbols even where the study used another organism, and not in the table's order.

Genes (717): CENPT, PLD1, RPL18, BLM, DHX38, POLA2, GINS2, RPL8, TCF4, HMGB2, HSP90AB1, CHAD, CCND3, MAX, NCOA1, RPS16, POLR2K, BIRC5, RPL3, CCNT1, NOP56, RFC5, CBLB, FBL, NPM1, RBBP4, PDCD2, CDC20, GTF2H4, HCST, GADD45G, WEE1, SMARCB1, ASF1A, BTRC, PDE4D, NRP1, RPL9, ADRB2, AMOT, VEGFC, RPS12, LINGO1, MYBBP1A, UBE2D3, E2F1, SOCS3, FKBP5, CHAF1A, TNIP2, LIF, SPC24, DDX3X, CUL2, CDKN1A, APH1B, BCCIP, CASK, RING1, NBN, YES1, NAA38, IQGAP1, FADD, SFI1, GCN1, CCDC85B, CBL, H3-3A, RPL23, RPL30, ING1, COPB2, CDKN1B, RPS14, RBM28, PPM1D, RBX1, HSPA4, RFC2, EVI5, RBBP8, TRIB3, TBP, C1QBP, RPS2, MYC, HIRA, RACGAP1, OGT, EXO1, ITGA9, RPLP2, COBLL1, SEC16A, NFKBIB, GTF2E1, RPL10A, DDX5, PABPC1, H3C1, PRKDC, POLD1, CENPI, KDR, DDX21, SF3B2, BRIP1, SMARCA4, SNRPA, H4C15, DNMT1, ERCC3, PRKACB, TAL1, LLGL1, ILF2, PDXK, MCM2, SMARCC2, FYN, SIN3B, PRKCZ, H2BC14, KLF10, NDC80, RAD50, KCNMA1, CCNB1, CAPZA2, RPL32, RPS9, CDCA8, LDB1, ITGB3, HDAC6, EP300, LIFR, BANF2, CKB, MCRS1, SUDS3, TAF5L, H2BC26, CTNNB1, DGCR8, NCSTN, EBNA1BP2, BMI1, GINS1, TBL1Y, RAD9A, APBA1, MSH6, SF3B4, LRPPRC, CALR, RAB11A, RCOR1, CDC7, HSPA8, S1PR1, ITGB8, SF3B1, CALM2, RPL11, XPO1, PRKACA, KTN1, SP1, SAP130, GTF2H1, CTNNAL1, PARK7, RPL35, RPL28, LUC7L2, KIN, CSTF3, MMP2, KHDRBS1, RPS3A, FUS, EEF2, PTPN11, RPS7, SPAG9, SLC3A2, YBX1, TBL1XR1, APH1A, POLR2G, LLGL2, SCRIB, LMO4, CENPA, SMARCD2, STAM2, TGFB1, MCM4, MYH9, POLR1G, TRIM28, TAF15, RIN1, EIF3L, RBBP7, COPS8, CHRDL2, ACTA2, SPTLC1, TGFBI, ARID1A, KLRK1, NUMB, HNRNPA1, MXI1, DBF4, RPL23A, WDR11, MED27, RELB, BUB3, NUP93, G3BP1, PLPPR3, PPP6R2, SRRM1, EWSR1, ZRANB2, HCFC1, MCM7, RPL36, SAP18, PAPOLA, BUB1B, GADD45A, PIK3C2B, NHLH2, POLR2I, CDC6, ERBB2, HNRNPM, RPS23, DROSHA, SMARCC1, DDX17, CFTR, CENPO, ARID1B, TADA3, NGFR, CD2AP, CAND1, BMP2, TAB2, YWHAB, SUPT3H, H1-3, MED10, NFKBIA, CAPZA1, MLH1, IGF2BP1, ADRB1, TIMP1, MAP3K14, THRA, TUBB1, CDC5L, NAP1L1, LMNA, MCC, RASAL2, RPS15A, ACTL6A, ULBP1, MSH2, AURKA, GTF2H2, PCLAF, SMARCA5, HNRNPR, PRKAR2A, MED21, PTCH1, HUS1, PPP6R1, CENPQ, CHEK2, GTF2H3, RPL10, ITGB1, POLR2E, POLE2, SIN3A, CENPB, DDB1, BCL2L1, HSP90AA1, NUF2, POU2F1, COL6A3, RPL37A, API5, RPS24, CCNB2, SRSF1, CD47, PPP1CA, RPS29, TAF9, GADD45B, HNRNPH1, ST13, LSM2, SPTAN1, SMC2, TWSG1, NHERF1, SFPQ, UBE2L3, CCNE1, SEMA3A, POLR2L, HNRNPL, ERCC2, SNRPD3, SPTLC2, IL6ST, NRP2, GMNN, IKBKE, RPL22, RPS15, U2AF1, THRAP3, TOP2B, RALBP1, GTF2B, POLR2B, MMP9, NMI, ESPL1, RAB11FIP1, POLR1E, PSMC3IP, ETS1, PLAUR, RPL19, CENPU, GLG1, DDX1, KPNA2, RPL18A, LYN, BARD1, RAD1, MED24, FAS, RPL39, POLR2C, RB1, PWP1, RUVBL1, GSN, NFKB1, SNRPA1, SIKE1, PCNA, NASP, RPL26, RPA1, URI1, POLR2H, PIK3C2A, PRIM1, POLR2F, MAP3K7, VEGFA, NCAPH, PARP1, DLL1, YBX3, POU2F2, ABRAXAS1, PDCD4, MED17, POLB, PRIM2, LIN7A, HGS, POLE, RPL12, CFLAR, PALS1, EHMT2, CCNA2, CLDN1, CBX8, POLR1B, NCAPD2, COMMD1, CDC42, CNN3, RAD51, LEMD3, TNC, GNAI1, MCM6, NFKBIE, AKAP5, BMP4, RPL6, DLL3, MAP3K8, MED1, GTF2I, RSL1D1, NOP58, GTF2F1, HTR1D, POLD2, CENPC, MED4, SETD1A, CHUK, SLC25A5, RPS11, NUMA1, RPL4, CUL4A, ANKRD28, THBS1, ITGAV, VIRMA, RPS13, PLXNA1, AURKB, CHAF1B, BLNK, LYAR, BRCC3, MYO1E, SLC7A8, ETS2, GAPDH, SSRP1, SPC25, PRKACG, MRE11, SLC7A5, PLRG1, BRCA1, GNA12, MCM3, RPS8, CREBBP, DPY30, JUN, TCOF1, RPL35A, HNRNPDL, IKZF4, ACTB, PFDN2, TNIP1, BANF1, RALY, LMO7, SMAD9, POLD4, MED13, FBXW11, NFKB2, STAP1, RPL15, SCYL2, SNRPD2, NEIL1, NUCLEOLIN, MAD2L1, ITGB5, HSPA5, ASF1B, MCM5, TUFM, GPSM2, PSEN2, PRPF19, RTN4R, CAPZB, EGFR, ILF3, AP2A2, ITGB3BP, HAT1, CENPL, SH3GL3, SUMO1, RPLP1, RPA3, BMPR1A, PMS2, SRP14, IPO4, SKP2, CDC37, U2AF2, BACH1, NRG1, RPL7A, GINS4, H1-1, MXD1, GJB6, CBX3, XRCC6, SRSF2, HDAC1, CUL1, PSENEN, RPL21, IQGAP2, CWC15, POLE4, ARHGAP17, AKAP12, TCF3, CCND1, RPL27, ABL1, POLR2J, PRPF8, ORC1, RUVBL2, EPN1, SKP1, RFC1, BCAS2, PLCG2, PRKCI, CDK2, RPL13A, RPL7, NOTCH2, RPS6, REL, BRCA2, MED14, XRCC5, SNRPD1, HNRNPK, XRCC1, CDK6, TAB1, P2RY2, BRIX1, PSEN1, ZFP91, RPL13, CDH1, SNU13, ADAM8, MED6, PRUNE1, CASP8, H2BC3, RPS17, SMARCE1, POLR2A, SPTLC3, HDAC3, DHX15, RPL36A, RBL2, VCP, RPLP0, CUL3, IKBKB, WTAP, CDK9, ZNF350, YWHAE, MED16, RPL17, H2AX, CTBP1, RPL5, ATM, CENPP, TP53, IKBKG, SRRT, SSB, TAF10, CKS1B, ASH2L, SHCBP1, RSF1, JAK1, LIG1, RPS18, PTCD3, POLD3, KIF23, ITGA2, SUPT16H, RPL27A, RBMX, LRP1, PATJ, YWHAQ, RPL14, TOP2A, DYNC1H1, AP2A1, SAP30, EMD, NOLC1, WDR5, SMARCA2, TOP1, CENPH, POLR1A, GPS1, RNF2, PMS1, EEF1A1, THBS2, UIMC1, HDAC2, LMNB1, CDK5, CSTF2, MED12, GTF2E2, PTTG1, CENPN, ZC3H13, BEX2, TRRAP, EGR1, DLG1, LIG3, FBXW7, YY1, ITGA4, BABAM2, PARD6B, CCNC, PDIA3, POLE3, DDIT3, POLR2D, H1-10, MED31, FOS, RPL29, ACTG2, CUL4B, MND1, RFC3, SMC4, HNRNPUL1, RFC4, CDK1, HDGF, CHD4, GTF2F2, GINS3, TUBA1A, DLL4, KAT2A, MTIF2, POLA1, KPNA3, HMGB1, NCAPG, RPL31, RBL1, DDX39A, INCENP, SCAF8, RASA1, SRPK1, TOPBP1, GUCY1A1, TAB3, USP2, CENPM, LMO2, PPP6C, MMP14, CSTF1, POLR1D, DHX9, SH3KBP1, TARDBP, HNRNPC, HNRNPU, CDK4, PRKCA, CENPK, CHTF18, PSMC3, GNL3, BZW1, GUCY1B1, DHX30, ITGA3, RELA, RPL24, CCNF, RPA2, SNCA, SMAD3
Column: pcbi.1004256.s024.xlsx-clustered_superdyn_in_complexes-GeneSymbol

Genes (955): CEBPA, VAV1, AMOT, RPA2, CENPU, H2AZ1, APBA1, MED17, DNMT1, ESS2, MED1, SF3B5, KAT2A, ITGB2, TAB2, AP1B1, VDR, RPP21, ONECUT1, BCAR1, MED10, TADA3, HPS4, RBM25, ASF1A, GNA12, RPS4Y2, DDX1, RNF2, RFC3, PDCD4, ZFP91, TARDBP, RPS3A, VPS72, RALY, RPS25, MAX, BUB3, RMI1, RPL41, RAB9A, PCNA, TGFB1, H4C15, AP1S1, RPL6, TBL1X, POLE, LAMB2, RSF1, SRSF6, TOP2B, DHX15, LSM6, HNRNPDL, THOC2, TAF7, SNRNP70, ITGA6, SNRNP27, LRPPRC, HNRNPM, NRG1, FRG1, CASP9, PLRG1, PRPF6, TRAK1, CCNE1, RB1, TAF10, TAF6, RPS4X, SNX4, SF3A3, PHF20, ITGA11, NASP, RAB11A, CDK12, RPL23, ITGAV, NCAPG2, GNB4, MDC1, DDX39A, RPP40, LRP1, TUBA1A, CHAF1B, GPSM2, SLC25A5, RPL36, POLR1E, ZBTB33, TOP2A, WTAP, SLC7A8, BUD31, RPS8, MXI1, PPM1G, PLCG1, RUVBL1, MAGOH, VCP, POLD4, GNB3, PUF60, CHMP5, SNX2, XAB2, RPS21, ACTG2, PHC3, MED21, LYAR, RPS12, PLAUR, EGFR, MYBBP1A, PRP4K, ZNF350, SPTAN1, MYBL2, INO80, H2BC26, CASK, GLB1, SNRPG, KDM4A, ZC3H13, TOP1, ORC1, MLH1, CENPN, INO80C, POP1, LMO7, YWHAE, RPL27, EBNA1BP2, MED6, POLA2, HDAC3, SRCAP, SRSF1, PAXBP1, RPL3, BUB1B, RPL11, HNRNPU, GJB6, GAPDH, USP39, ILF3, MED27, CDC5L, YWHAQ, NUP93, BLNK, SNRPB2, APH1B, SF3B2, RPS6, RPL35A, PTCD3, MED24, RPL36A, CNN3, TLN1, IQGAP1, DDX20, NPM1, NOLC1, SMAD3, PRIM2, NCAPH, TEX10, NCOR1, NCBP1, RPS7, FUS, LSM2, RXRB, RAD50, POLD3, RPL17, RPL31, LAMA5, RPS3, CTSA, PINK1, CCNB1, THOC7, CENPC, RPL32, RPL12, RPL30, CTNNAL1, SRSF9, INCENP, CENPL, EXOSC3, RBM28, CTSG, HSPA5, THOC6, VCL, RPSA, BRIX1, SRRM2, EFTUD2, PTPN2, EWSR1, NCBP2, H1-3, ITGA2B, ZCCHC8, PDIA3, PRPF8, ACIN1, ITGA3, ZNF207, KIF23, RPP14, ACTN1, LAT, RAD1, STAT3, RACGAP1, SCMH1, RPL18, RPL13, RBM39, DDIT3, SRPK1, BANF1, SUV39H1, ANXA6, RPS13, IPO4, RPL8, SRSF7, MED7, RBM22, RPL7, RPL7A, DGCR8, CENPB, BIRC5, GEMIN6, CENPI, MCC, DHX8, HSPA1A, MGAM, MED19, POLE3, CARM1, CHUK, EAF2, PLPPR3, RPL24, DAG1, SMU1, HTATSF1, AMOTL2, CBFB, PARD6A, BACC1, SIKE1, LDB1, POLD1, RPL10, ITGB3, COBLL1, CD9, IGF2R, LEMD3, GNL3, SF3B1, GUCY1A1, TSHZ3, COL18A1, HCFC1, RPS18, RALBP1, KMT2B, MED25, RPL22, NBN, PDE4D, RAD51B, MED13L, CBL, TOP3A, ALYREF, JUP, HNRNPA3, CENPM, MED28, CDCA8, RAB11FIP1, SYF2, CDK8, MAD2L1, ARID1A, BACH1, MTIF2, SMN1, MPDZ, DHX35, CDC37, LSM7, CFLAR, PI4KA, GUCY1B1, CUL5, MED8, SVIP, U2SURP, RPL10A, KIF4A, HDGF, MED30, PIK3C2A, SNAP23, PRNP, TNC, CKS1B, MED12, RPS2, STAM2, RIN1, CCNA2, EXOSC10, PARD6G, PWP1, EXOSC8, RPS10, RELA, PARD6B, MEN1, SRSF4, AKAP12, RUVBL2, PLCG2, DNMT3B, EEF2, RAD51C, IRS1, KPNA2, CHMP4A, PRKACA, KCNMA1, RPLP2, CAV3, XRCC2, CWC22, TCERG1, NCAPH2, H1-10, STX2, MXD1, CHMP2B, CYCS, CRNKL1, RBMX, NHLH2, SNCA, MCM5, RPP30, SNRPD1, ACTL6A, NAA38, MED22, PABPC1, ELOB, CBX5, RPA1, HNRNPH1, MAP3K8, SF3B6, H3C1, ETS1, CHMP1A, RPS29, MCM6, MCM4, ELOC, PELP1, RPS28, ESPL1, CKB, GNB2, RPS4Y1, RING1, TUFM, SRSF2, GPATCH1, ACTR5, CBX4, SMNDC1, SCRIB, CDKN1B, FANCA, CENPH, MED20, LGALS1, IGFALS, CDC6, ITGA1, JUN, ACTR6, ITGB5, SHCBP1, POLR1G, POLR1B, NRP1, MED11, NFRKB, H2BC14, LCP2, CDK1, EPHA2, PIK3R1, DDX42, AP1G1, SYNCRIP, CORO2A, RFC5, RPS19, RPL4, TAB1, CHD8, NOTCH2, RBL1, RPL23A, LUC7L3, POLR1A, PSMC3IP, SMC2, HSPA4, GMNN, SMARCC2, APEX1, IKBKB, ELANE, PPIE, PRPF4, REL, CBX8, AMOTL1, RPS24, PTPRB, THOC5, CENPA, CFAP20, LUC7L2, TNIP2, ERCC3, POP4, TAF4, WDR5, INO80D, NUDT21, HMGB1, MCM7, POLA1, NCAPD3, FANCD2, DLL4, A2M, PSMC3, RAD9A, GEMIN8, INSR, LAMA3, EXOSC7, FANCG, PRPF18, POLR2L, PRKCA, PIK3C2B, SNRPD3, NFKB2, FAU, EXOSC1, HNRNPR, MRE11, APBB1, RFC4, STRAP, RNF7, DBF4, RPLP0, HPS1, AP1S2, RPL27A, PLXNA1, FANCC, DHX38, TIAM1, P2RY2, LIF, TFRC, CWC15, NUCLEOLIN, MYH9, RPS26, PARK7, SCYL2, NRP2, TGFBI, TRIR, MSH6, PMS2, DDX5, DLG1, NEU1, POLR2B, UBA52, AP1M1, SUPT3H, CACTIN, SART1, PRPF19, MYO1E, LIFR, SF3A2, LMO2, SCYL1, ARHGAP17, IGF2BP3, EXO1, RPS27A, SF3B3, DDX46, DERL1, TAF15, DROSHA, FANCL, GINS1, GSN, RBM8A, COL1A1, VEGFA, DDX17, CDC7, EEF1A1, SRSF5, S1PR1, THRA, LAMB1, FKBP5, KAT8, SRP14, KIF11, MFAP1, HSPA8, GALNS, POLB, RBM17, FAS, CDK2, AP1G2, SH3KBP1, PSMG2, FANCE, SRSF3, APOE, KLF10, TFAP2A, MED15, RPL26, DDX21, SPEN, MBD1, APAF1, THRAP3, HUS1, ADGRG1, PALS1, TRRAP, PRPF40A, RBM15, RPL13A, RPS9, MND1, PHF5A, LAS1L, WBP11, RBX1, TRIB3, MTREX, PPWD1, LSM3, ERBB2, EXOSC6, HTR1D, TIMP1, SKP1, RPL18A, ERAP1, SMARCC1, RPS14, DLL3, LIN7A, RPA3, SNRPA, MED23, MED18, TCOF1, MED31, FOS, CD2BP2, SMARCB1, HNRNPF, SLC3A2, ACTR8, LAMC1, TAF1, INO80E, PRKCI, MSH5, SNW1, DNAJC8, AKAP5, RPS11, RPS17, RPL15, ZNHIT1, GNAI1, FEN1, LIN9, CENPT, HDAC1, TXNL4A, MMP14, ITGB4, XRCC1, DDB1, EXOSC2, PRIM1, BEX2, ASF1B, CCND1, AP1S3, MCRS1, BUD13, SNRPC, FBL, POLE2, PTTG1, CHMP4B, EVI5, DPY30, HNRNPUL1, POLR2H, DIS3, DDX41, BLM, SNRPA1, FN1, SEMA3A, LMNB1, C1QBP, GPS2, PRPF3, VEGFC, GEMIN4, IL6ST, U2AF1, DDX3X, SMAD4, CHEK1, EFNB1, PATJ, RPLP1, SSRP1, PDXK, U2AF2, ASB2, RHOT2, RASA1, CHAF1A, RFC1, FANCF, MSH4, MED4, TBL1XR1, PPIL3, MED13, MPP7, CD81, RASAL2, SRRM1, DDX23, WDR11, AP1M2, NCSTN, SLU7, HIF1A, EXOSC9, NCAPD2, PSEN2, SLC7A5, CTNNB1, RBBP5, SNRPB, SMC4, H2AX, IGF1, NAP1L1, RNPS1, CBX3, WDR83, SETDB1, ETS2, RPL29, THBS1, GEMIN7, PHC1, CDK19, RSL1D1, TRA2B, PSENEN, RPL34, SERPINA3, OPA1, RPS23, SNU13, CCNB2, H2BC3, PKD1, DHX9, TAF5L, CENPK, YY1, CDKN1A, HPS3, RPP38, CDH5, PDCD2, RPL28, VIRMA, EXOSC5, ISY1, HNRNPA1, SMARCA5, RPP25, LIG4, CUL4A, DHX16, IQGAP2, PRPF31, ATF7IP, RPL37A, FYN, CHMP6, DLL1, CENPO, CUL1, YES1, RPL19, PRKACB, ITGB6, GINS2, SNRPF, ITGB8, SERPINA1, IK, SMARCD1, ACTA2, HNRNPA2B1, CALR, ASH2L, THOC3, PTK2B, TFIP11, HSP90AA1, LAMA4, MED26, AURKB, LGALS3, CIRBP, PPIL2, RFC2, CITED2, PPIH, POLE4, SF3B4, SNRPE, GEMIN5, CCND3, HSP90AB1, BCAS2, ACTN4, ATM, CASP10, CDC40, RPL39, BRCA1, CPSF6, SKP2, TAF9, ERAP2, SIN3A, POP7, RPS5, PHC2, NUMA1, SF3A1, IKBKG, PSMG1, RUNX1, SMARCE1, HMGB2, MAP3K7, PTCH1, EZR, KANSL1, THOC1, CBX2, GRB2, POLD2, GUCY1A2, SRC, RAD51D, SNX1, LIG3, RPS15, CDK5, CLDN1, EHMT2, INO80B, SNRPD2, CHMP1B, ILF2, PTK2, SMAD9, SENP3, CTNNBL1, CITED4, SVIL, HNRNPK, RPL35, LMNA, MCM3, TGM2, LYN, RPL21, MED29, LLGL2, KHDRBS1, YBX1, NFKBIB, NCAPG, RBL2, ITGA4, ITGB1, MED9, RPL9, BCL2L1, THBS2, CWC27, PNN, MCM2, PLIN3, HGS, SRSF11, MED16, PRUNE1, RAD17, PLD1, CASP8, NOP56, RBBP8, GINS3, ICAM4, EXOSC4, TCF3, H1-1, BARD1, CDH1, ADRB2, IKZF4, RPL14, RPS20, RPS27, NHERF1, E2F6, IGFBP3, HNRNPC, NMI, RPL38, IGF2BP1, EMD, CHMP4C, NOP58, YBX3, ITGA5, MPP3, GNAQ, SUPT16H, SRRT, PPIL1, API5, CCNC, TUBB1, EIF4A3, SF1, MSH2, TRIM33, ACTB, POP5, CHMP2A, RBBP4, SMARCA4, ITGA9, HPS6, LSM4, MED14, YEATS4, RPL5, FADD, KMT2A, RPS15A, SNRNP200, NFKB1, PXN, NEIL1, HNRNPL, BMI1, MOV10, MMP9, HPS5, TAB3, GNA11, RPS16, RPL37, CFTR, FBXW11, AQR, THRB, CDC20, CITED1, GNB1, PRKACG, GINS4, HAT1, SNRNP40, POLR1D
Column: pcbi.1004256.s024.xlsx-endpoint_switches_in_complexes-GeneSymbol

Genes (110): TLE6, SUZ12, TUBG2, CHMP4B, GEMIN4, H4C15, AMOTL2, AMOT, HDAC1, PRKACG, RBBP7, PARD6G, CHMP2B, GNB4, RBBP4, H3C1, EXOSC4, H2BC14, EXOSC1, GTF2B, H3-3A, MPP7, CHMP1B, AP1B1, H2BC26, KCNQ1, AP1S2, GNA11, PRKACB, DDX20, CD81, DHX9, EXOSC6, AP1G1, H2BC3, CHMP2A, PALS1, TFDP1, PTCD3, PATJ, SIN3A, E2F5, EZH1, AP1G2, NPM1, AP1S3, TLE1, TLE4, EED, SMAD3, SNRPB, APC, TUBA1A, DIS3, CDH5, AP1M2, TUBA1B, ARHGAP17, PRKAR2A, TBP, CHMP4A, H3C14, YBX3, HIPK2, TLE3, NKX3-2, AP1S1, MPDZ, NKX3-1, TUBA1C, EZH2, E2F4, SNRPN, IQGAP1, TUBG1, PRKACA, CHMP1A, SMAD4, PARD6A, AP1M1, ADGRG1, H2AX, PRKAR2B, AP1AR, AKAP9, AMOTL1, PARD3, HSPA5, PPP1CA, CALR, GNB1, RBL1, CHMP6, EXOSC5, EXOSC8, TLE2, GNB3, EXOSC9, PPP1CC, EXOSC3, EXOSC7, POLR2A, EXOSC10, PPP1CB, CHMP5, GNB2, SNRPB2, GNAQ, EXOSC2, CHMP4C
Column: pcbi.1004256.s024.xlsx-paralogs_in_complexes-GeneSymbol

Genes (599): CDC5L, NAA38, ILF2, SMARCA4, XRCC1, ZC3H13, SETD1A, HDGF, ARHGAP17, NEIL1, RBBP8, RAD1, SLC3A2, TARDBP, PLRG1, YBX3, CALM2, CDC20, MED4, YWHAB, CTBP1, SRRM1, NBN, ARID1B, ST13, MED12, ABL1, ADRB2, API5, POU2F2, MED16, CDK4, NMI, SNCA, RFC4, ASF1B, VEGFA, WDR11, RUVBL2, GINS3, SH3KBP1, CENPI, ERBB2, H2BC3, ADRB1, ETS1, GTF2E1, MYH9, NFKBIE, CDC37, H1-1, EIF3L, SPTLC3, SRRT, PRPF19, POLD1, CENPH, BCAS2, NUMA1, LDB1, ASH2L, RBBP4, ESPL1, GTF2F2, RACGAP1, PTTG1, TBL1XR1, TOP2A, ADAM8, GLG1, APBA1, SAP130, TBP, PSEN1, YES1, POLR2J, GSN, RPA1, POLR2L, CDKN1A, SUPT3H, POU2F1, PSMC3IP, COMMD1, IKBKE, UBE2D3, GINS1, FOS, SMC4, HDAC2, HSPA4, RALY, FKBP5, EWSR1, TAB2, NCAPH, HSPA8, BABAM2, MCM5, CSTF1, CENPM, SMC2, MCC, HMGB2, HUS1, POLR2A, ARID1A, AP2A1, YWHAQ, PDCD4, PARD6B, RFC2, IQGAP1, RPL30, CCNB1, VIRMA, BANF1, REL, BCL2L1, GADD45A, MED1, TNC, ABRAXAS1, NFKB2, MMP14, SAP18, NPM1, POLE3, SNRPA, BUB1B, SSRP1, CHAF1A, DLL3, TOP1, SMARCB1, HDAC1, MED21, POLD3, TAF5L, MAD2L1, CREBBP, HDAC6, HNRNPC, RUVBL1, DLL1, MED6, NCAPG, LLGL2, MSH2, ZRANB2, RB1, URI1, COPB2, PRUNE1, LMO7, TAF9, TBL1Y, ILF3, FBXW7, CHAF1B, GAPDH, INCENP, CTNNAL1, LMNB1, JUN, CASP8, MED27, CENPB, RPA2, PRKCI, HIRA, GPSM2, EPN1, ITGAV, ORC1, BACH1, H4C15, EXO1, MAP3K7, PPP6R1, SMARCA5, CCNE1, PABPC1, CHD4, CD47, PPM1D, CBLB, GTF2H3, DDX39A, PCNA, TCF3, RBMX, LRPPRC, TRIB3, CENPK, POLE, GADD45B, MED14, POLR1E, CAPZA1, UIMC1, CUL2, EGFR, CENPN, PIK3C2A, SFPQ, DHX9, DROSHA, NCAPD2, AURKB, TAB3, CDK1, SRSF1, G3BP1, UBE2L3, NRP1, CBX3, CENPT, MCM7, CDH1, CKB, PSEN2, SLC7A8, CDC6, LIG1, HGS, STAM2, ITGB8, DBF4, PPP6C, PTCH1, NFKBIB, LMO4, NUMB, KAT2A, RPL6, MSH6, TAF10, DDX1, POLR1G, MXI1, ITGA2, SRPK1, CUL3, CHUK, SNRPD3, RPA3, GMNN, HTR1D, MCM2, HNRNPDL, PTCD3, XRCC5, ATM, THBS1, IKZF4, TNIP1, DDIT3, TAB1, PLAUR, BIRC5, CDC42, PPP6R2, POLA2, HCST, CENPC, CLDN1, PSENEN, GCN1, CWC15, EMD, MCM3, CFLAR, ZNF350, GTF2H4, DDX17, SRSF2, HSPA5, PMS1, HNRNPL, CHTF18, MTIF2, COBLL1, ITGB3BP, POLR2F, POLR1D, SMARCC2, SAP30, POLR2B, DGCR8, LYN, MMP9, KLF10, NRP2, SUPT16H, H2AX, CAPZA2, SLC7A5, KIF23, PLCG2, E2F1, POLA1, ULBP1, NASP, RFC3, FADD, KHDRBS1, GUCY1B1, SMARCE1, KPNA2, RBL2, H2BC14, NUP93, PDE4D, PAPOLA, SPTLC2, BCCIP, CDK2, SIN3A, PATJ, ACTB, MED10, GPS1, XRCC6, PARP1, SKP2, RASAL2, RAB11A, DDX5, SF3B2, CBX8, APH1A, CDK5, CCNC, GUCY1A1, FBL, SF3B1, MMP2, MND1, MXD1, PFDN2, OGT, HNRNPR, IKBKB, TRIM28, MCM6, MAP3K14, RPS13, SUDS3, PLXNA1, HNRNPU, WEE1, PDIA3, CUL4A, RALBP1, CDCA8, PRPF8, SPTLC1, POLR2I, PMS2, GTF2H1, SFI1, MYO1E, C1QBP, TGFB1, CTNNB1, NCOA1, TGFBI, RELA, NUCLEOLIN, PRKAR2A, MAX, YWHAE, POLE2, DHX15, TADA3, ASF1A, SPAG9, RFC1, FUS, CALR, MAP3K8, EVI5, GINS4, PARK7, ING1, DPY30, SMARCD2, SNRPD1, LRP1, POLR1B, VCP, TAF15, KIN, SMAD3, POLR2D, ITGA3, CSTF2, MED31, HCFC1, BUB3, VEGFC, HSP90AB1, BRCC3, GNA12, LEMD3, PDXK, CDK6, EHMT2, GINS2, HDAC3, POLB, GNAI1, PALS1, SNRPD2, DNMT1, SUMO1, XPO1, RAD51, H3C1, ZFP91, POLE4, H2BC26, TCF4, TOPBP1, RFC5, CD2AP, CNN3, HMGB1, CHEK2, POLR2H, MCRS1, DDX3X, POLR2E, DHX38, RING1, SCRIB, DDX21, CCND3, CAPZB, ITGB1, GTF2F1, ETS2, CUL4B, NFKBIA, CENPA, BMP2, LIF, MCM4, THRAP3, POLD4, H3-3A, ITGA4, AKAP12, CKS1B, PPP1CA, NOTCH2, SF3B4, RBX1, TIMP1, ACTL6A, DYNC1H1, BMP4, MRE11, SIKE1, BMI1, ANKRD28, NHERF1, POLD2, SOCS3, CCNF, BMPR1A, LIG3, BRIP1, GJB6, PRIM2, PCLAF, POLR2K, RTN4R, EP300, SSB, PSMC3, HNRNPM, SMARCA2, PIK3C2B, IKBKG, CSTF3, GTF2I, AURKA, LSM2, BLM, YY1, GADD45G, ITGB5, CCDC85B, RAD50, RCOR1, EGR1, CENPP, HAT1, BZW1, BARD1, PRKACB, CAND1, CENPL, RNF2, SH3GL3, FYN, SMARCC1, SNRPA1, SP1, NRG1, HSP90AA1, SHCBP1, WDR5, PRKACA, BRCA1, TWSG1, PRKCA, RIN1, CCNA2, PTPN11, SIN3B, CCNB2, MED24, COPS8, THBS2, S1PR1, RSF1, KCNMA1, CENPU, CDC7, PRKDC, RBL1, FBXW11, POLR2C, THRA, CDK9, NCSTN, RBBP7, SCAF8, SKP1, IQGAP2, MLH1, SEMA3A, CDKN1B, TRRAP, PDCD2, CBL, WTAP, RAD9A, SPTAN1, LMNA, MED13, TNIP2, TOP2B, TP53, NGFR, CASK, KTN1, RELB, IPO4, BLNK, ERCC3, RAB11FIP1, JAK1, MED17, HNRNPK, POLR1A, KPNA3, GTF2E2, AP2A2, LMO2, DDB1, PLD1, SEC16A, HNRNPH1, MYC, PRIM1, DHX30, HNRNPUL1, CUL1, ERCC2, IL6ST, P2RY2, BTRC, GTF2B, DLG1, CENPQ, APH1B, RASA1, ITGA9, BRCA2, POLR2G, PRKCZ, FAS, CCND1, NFKB1, CENPO
Column: pcbi.1004256.s024.xlsx-dynamic_re-clustered-Unnamed_12

Paper: PMC4422705 (part 7 of 7)
